Paper: PMC5102584
Gene lists read by software from the paper's tables and supplementary files (Rummagene). Names were converted to human gene symbols, whatever the organism studied; row order is not kept.

Column: NAN-42-167.nxml--Antibody
Caption: of IR (r s = −0.565, P = 0.028) and IGFR1 (r s = −0.70**4**)  Neuronal DNA damage response‐associated gene changesFCNFLGSK3BIRIGFR1WNT3AHMGCRDHCR24
Genes (5): NEFL, GSK3B, IRS1, HMGCR, SREBF2

Column: NAN-42-167-s001.docx-1-ANKRD17
Caption: Table S1. Up‐regulated genes in high versus low neuronal DDR cases at low Braak and Braak stages (P < 0.001)  Click here for additional data file
Genes (32): PAK1, FBXO31, CDK7, TLK2, TRIP13, TDP2, CCNH, SMC3, TERF2, POLB, PARP2, PCNA, UIMC1, DYRK2, JMY, PPP1CB, MORF4L1, RNF8, UBE2B, RAD51AP1, UBE2A, RINT1, NR3C1, GNL1, ZNF12, POLI, TLK1, TTC5, UBE2V2, UBE2N, RAD23B, RAD17

Column: NAN-42-167-s002.docx-0-Gene
Caption: Table S2. Down‐regulated genes in high versus low neuronal DDR cases at low Braak and Braak stages (P < 0.001)  Click here for additional data file
Genes (375): MBP, JUP, SNX8, EDA, TRIM36, NDST1, MROH6, OXCT2, BCAT2, EFCAB6, ZNF721, NUP188, WDR19, DPPA4, CR1, FIBCD1, METTL26, SMARCB1, CLSPN, ID4, SPATA21, HPS1, DYRK1A, NKX2-2, TARS3, OMP, HSD17B7, ENTPD2, NRF1, KCNJ5, NTRK2, FOXP1, HNMT, TMC6, PLEKHH2, UBQLN4, VEGFB, NFYC, CCDC60, ST3GAL1, CHDH, ROBO3, LRP10, NOX1, GTF2H3, ZNF446, ADH4, BRWD1, VEZT, EIF3B, LYPD3, RAB18, REDIC1, SFXN5, H1-7, SNTA1, EPHB2, CDH5, LRP4, SPDEF, TRMT61A, RHBDD3, QKI, CARNS1, MUC15, NT5DC4, HOMER3, ZBTB47, CLCN7, SLCO2B1, ARRDC2, SNX22, FANCB, ZNF205, SGCA, ZFP36L1, ANP32B, ROR2, AMOTL1, NFKB2, ANGPTL3, BRD10, UNC45A, NFIX, TAOK1, CD34, LIN28A, RAB11B, AGO2, OLIG1, RNF207, ENOX1, FBXO40, ARHGEF26, ADAMTS14, SLC16A9, CD36, NEURL3, SLC7A1, TSPAN4, KLHL14, POLE4, HLA-E, NFATC1, HAUS6, PHF12, ATF6B, SCGN, EXOSC3, ZBTB20, PDXK, PARD3, KCNH6, PCDH9, HSF1, TNS3, RFC1, IL9R, UMOD, PLD1, SRRT, C19orf47, TBL1X, NALCN, HAPLN2, LPAR1, CCDC40, IDS, ELAVL1, PARD3B, DAP3, GINS4, PYCR1, RAB11FIP1, ZC3H7B, MTA3, CDHR5, CRACR2A, PROM2, CYP2D6, NACC2, TRIM38, DHFR2, MEGF10, ANTXR2, CRB3, HOGA1, MYO7B, COL8A2, ZCCHC24, TCN2, CD248, MDFIC, HDGF, AHNAK, RGL3, DERL3, CEP19, PAX6, DLX4, UBXN2A, SLC52A3, SEC31A, HOXA3, HBP1, DDX49, TCF12, RBM38, ASMT, DCN, ADAM33, MEGF11, POGZ, HNRNPM, PANX2, PTH1R, FER, SPINDOC, XAF1, MS4A14, PODNL1, ADARB2, PPARA, GPR39, SSX5, LETM1, HLA-DQB2, FAM187B, CLEC1B, DDO, PXDC1, DAZAP1, EPAS1, TCF3, CTBP1, GADL1, SLC1A7, DDA1, CFAP61, NPAS3, KNOP1, ZNF440, PLIN5, PHETA2, CMTM7, P2RX2, NKTR, GATA2, PLXNA1, GATA4, EMID1, PDE7A, TFB2M, HHEX, ZNF701, ANKRD24, GPR161, BCAS1, TMIGD2, PTPRO, RAB22A, VMA21, FCRL5, PRRX2, RDH11, KLC3, CASZ1, WHRN, MYO15B, LAT2, BLTP1, IGSF3, LRIG2, NDUFV1, TES, ACOT11, ACSM5, AGTRAP, POLR3H, OSM, AKAP1, USP6, ALDH1A2, ULBP2, TIMM44, SLC38A5, TET3, VARS1, POU2AF2, RBM14, NADK, GUCA2A, TRPM4, MFAP4, HKDC1, CALCR, TRAM2, SH2D6, ZDHHC17, TPSB2, DPYSL5, RABGAP1, MYRF, KANK1, ARHGAP23, TPRN, OAF, CAVIN2, TTC38, IPO11, MRAP, GJD3, ZNF808, FTCD, PSAT1, GPR157, NDFIP2, SBF1, SLC34A3, DLGAP4, BOP1, GRIN2B, GSTM5, KLK13, PHF19, RRBP1, SCML4, FGF17, ZNF544, RBPMS, STOM, EXD3, HDGFL2, PAPSS2, RHBDF1, TULP3, ELP2, PNPLA7, MAP4, SHMT1, PNLIPRP1, HGS, G6PC3, PADI4, BAIAP2, CACNG7, MAP1A, PTMA, PLEKHO2, RECQL5, ZFYVE28, CD79B, PHF3, KCNJ10, CRYZL1, CACNA2D1, ZNF451, CGAS, ARHGEF1, TNNT3, MT-ATP6, GPRIN2, IBA57, RASL12, GNAS, PTGFR, NAV2, ERG28, TMEM161A, LRRC1, HES4, CD22, EVA1B, ANAPC16, PPARD, TMEM40, ABCC3, MFAP3L, NHSL1, CACFD1, AP2A1, TRPV6, PHGDH, NUMA1, CHD9, GAD2, PBXIP1, GPIHBP1, MINDY1, PCDHGC3, PLXNB1, KLC1, MED27, PDE8A, PCDHA9, TYSND1, MAP2K7, LURAP1, CDCA7L, EIF4B, HTR4, HNF4A, ZNF500, FCRL4, GJC2, PAPLN, MFSD2A, USP34, RAPGEF3, GTF2H5, TRAPPC6A, QNG1, ARRB1, GNL3L, PAQR8
